Paper: PMC12208992
Source: Rummagene, which extracts columns of genes from supplementary tables. Genes are given as human symbols even where the study used another organism, and not in the table's order.

Column: 10549_2025_7747_MOESM1_ESM.docx-3-Gene
Genes (6): ATM PIK3CA BRCA1 FANCL PTEN PALB2
